Paper: PMC9005906
Gene lists read by software from the paper's tables and supplementary files (Rummagene). Names were converted to human gene symbols, whatever the organism studied; row order is not kept.

Column: Table_2.docx-0-Time
Caption: infection resolved. Detailed data on fold change ranges and statistics are presented in the **Supplementary Table S2**  Click here for additional data file
Genes (7): NLRP3, NOD1, TLR2, TLR4, TLR6, TLR9, ZBP1
